Paper: PMC12843112
Gene lists read by software from the paper's tables and supplementary files (Rummagene). Names were converted to human gene symbols, whatever the organism studied; row order is not kept.

Column: jfb-17-00021.nxml-Table_1-Gene
Genes (10): CAV1 CFLAR COL5A3 EGR1 GAPDH IFRD1 IL11 KRT7 MMP1 SLC6A12
